Paper: PMC9261900
Gene lists read by software from the paper's tables and supplementary files (Rummagene). Names were converted to human gene symbols, whatever the organism studied; row order is not kept.

Column: 41580_2022_Article_507.nxml--RNA-binding_protein
Caption: recognize RNA sequence elements to control where and when a pre-mRNA is cleaved and polyadenylated2,**1**  RNA-binding proteins that co-transcriptionally regulate alternative polyadenylationPCBP1HNRNPCELAVL1 (also known as HuR)HNRNPA3SRSF3SRSF7CELF2FUSPTBP1PABPN1CPEB4SCAF4, SCAF8DICER1U1 snRNPCPEB1MBNL1, MBNL2RBM3CIRBPNOVA
Genes (14): PABPN1, SRSF7, DICER1, FUS, CIRBP, CPEB1, CPEB4, HNRNPA3, CELF2, PTBP1, PCBP1, SRSF3, HNRNPC, RBM3
